Paper: PMC10630662
Gene lists read by software from the paper's tables and supplementary files (Rummagene). Names were converted to human gene symbols, whatever the organism studied; row order is not kept.

Column: mmc4.xlsx-module2-Gene_symbol
Caption: the expression of pan-cancer MethTF/MethLncRNA in module 3 by consensus cluster method (Figure S19; **Table S3**)  Table S3. Cooperative regulate immune-related network module genes
Genes (8): CEBPB E2F1 ETS1 FOXM1 SNAI2 TCF4 TCF7L2 ZEB1

Column: mmc4.xlsx-module3-Gene_symbol
Caption: the expression of pan-cancer MethTF/MethLncRNA in module 3 by consensus cluster method (Figure S19; **Table S3**)  Table S3. Cooperative regulate immune-related network module genes
Genes (10): GATA3 IRF1 IRF4 LEF1 MYBL2 POU2F2 SPI1 STAT1 STAT4 TAL1

Column: mmc4.xlsx-module4-Gene_symbol
Caption: the expression of pan-cancer MethTF/MethLncRNA in module 3 by consensus cluster method (Figure S19; **Table S3**)  Table S3. Cooperative regulate immune-related network module genes
Genes (16): AR EBF1 ELK3 ERG ESR1 FOXA1 FOXP1 GATA6 MAFK MITF MXI1 MYC NR2F2 NR3C1 PGR TP63
